Paper: PMC10121840
Gene lists read by software from the paper's tables and supplementary files (Rummagene). Names were converted to human gene symbols, whatever the organism studied; row order is not kept.

Column: v1.xml-Table_1-Nearest_Gene_s
Genes (23): BAK1, BANK1, BCL2, CXXC1, EOMES, FARP2, ILRUN, IPCEF1, IRF4, IRF8, LEF1, NCAPH2, OAS3, OCA2, ODF1, PMAIP1, POT1, POU5F1B, RHOU, RPLP1, TERT, TMPRSS5, ZBTB7A
